Paper: PMC8591224
Source: Rummagene, which extracts columns of genes from supplementary tables. Genes are given as human symbols even where the study used another organism, and not in the table's order.

Column: Table_1.DOCX-0-ABHD5
Caption: The original contributions presented in the study are included in the article/**Supplementary Files**  Click here for additional data file
Genes (20): AGL, B4GALT1, CCDC78, CHRNG, COQ2, DNAJB6, DYSF, FHL1, GNE, ITGA7, KCNQ1, LDHA, MUSK, NEB, PGK1, POMK, RXYLT1, RYR1, SLC25A20, TOR1AIP1

Column: Table_1.DOCX-0-ACADL
Caption: The original contributions presented in the study are included in the article/**Supplementary Files**  Click here for additional data file
Genes (20): AGRN, B4GAT1, CFL2, CLCN1, COQ6, DNM2, EMD, FKRP, GYG1, ITGA9, KLHL40, LMNA, MYBPC1, NHLRC1, PGM1, POMT1, SCN4A, SMCHD1, TNNC1, TPM2

Column: Table_1.DOCX-0-ACADM
Caption: The original contributions presented in the study are included in the article/**Supplementary Files**  Click here for additional data file
Genes (20): ALDOA, BAG3, CHAT, CNTN1, COQ9, DOK7, ENO3, FKTN, GYS1, KBTBD13, KLHL9, LPIN1, MYBPC3, ORAI1, PHKA1, POMT2, SELENON, STIM1, TNNC2, TPM3

Column: Table_1.DOCX-0-ACADS
Caption: The original contributions presented in the study are included in the article/**Supplementary Files**  Click here for additional data file
Genes (20): ALG14, BIN1, CHKB, COL12A1, CPT2, DOLK, EPM2A, FLNC, HADH, KCNA1, LAMA2, LRP4, MYH2, PABPN1, PLEC, PRKAG2, SGCA, SYNE1, TNNI1, TRIM32

Column: Table_1.DOCX-0-ACADVL
Caption: The original contributions presented in the study are included in the article/**Supplementary Files**  Click here for additional data file
Genes (20): ALG2, BOLA3, CAVIN1, CHRNA1, COL6A1, CRYAB, DPAGT1, ETFA, GAA, HNRNPDL, KCNE3, LAMB2, MATR3, MYH3, PDSS1, PNPLA2, SGCB, SYNE2, TNNI2, TTN

Column: Table_1.DOCX-0-ACTA1
Caption: The original contributions presented in the study are included in the article/**Supplementary Files**  Click here for additional data file
Genes (20): ANO5, CACNA1S, CHRNB1, COL6A2, DAG1, DPM2, ETFB, GBE1, HSPG2, KCNJ16, LAMP2, MEGF10, MYH7, PDSS2, POLG, PYGM, SGCD, TCAP, TNNT1, VCP

Column: Table_1.DOCX-0-ADCK3
Caption: The original contributions presented in the study are included in the article/**Supplementary Files**  Click here for additional data file
Genes (20): ATP2A1, CAPN3, CHRND, COL6A3, DES, DPM3, ETFDH, GFPT1, ISCU, KCNJ18, LARGE1, MSTN, MYH8, PFKM, POMGNT1, RAPSN, SGCG, TIA1, TNNT3, VMA21

Column: Table_1.DOCX-0-AGK
Caption: The original contributions presented in the study are included in the article/**Supplementary Files**  Click here for additional data file
Genes (19): B3GALNT2, CAV3, CHRNE, COLQ, CRPPA, DMD, DUX4, ETHE1, GMPPB, KCNJ2, LDB3, MTM1, MYOT, PGAM2, POMGNT2, RBCK1, SLC22A5, TK2, TNPO3
